Paper: PMC5793777
Gene lists read by software from the paper's tables and supplementary files (Rummagene). Names were converted to human gene symbols, whatever the organism studied; row order is not kept.

Column: WongMCS002329.nxml--Gene
Caption: site mutations as well as in-frame deletion or missense mutations predicted to be deleterious (**Table 2**)  Sequence variants identified from the sample cohort that have previously been associated with PNETsMEN1DAXXATRXMTORBRCA2TP53
Genes (6): MEN1 MTOR BRCA2 DAXX ATRX TP53

Column: supp_mcs.a002329_Supplemental_Data_3.xls-Case_1-geneENSid; supp_mcs.a002329_Supplemental_Data_3.xls-Case_2-geneENSid; supp_mcs.a002329_Supplemental_Data_3.xls-Case_3-geneENSid; supp_mcs.a002329_Supplemental_Data_3.xls-Case_4-geneENSid; supp_mcs.a002329_Supplemental_Data_3.xls-Case_5-geneENSid
Caption: Supplemental Material
Genes (49): SYP MGMT TSC1 MUTYH BRCA2 MAP3K10 CSF1R RET FLT1 PDGFRA TSC2 KIT SST DAXX MAP2K2 TOP1 MTOR PDGFRB FKBP1A GCG VHL NEUROD1 SSTR2 ATRX MAP3K12 TOP2B SSTR1 SSTR4 NF1 PTEN TP53 KDR TYMS CHGA TOP2A FLT3 FLT4 PIK3CA NKX6-1 MYCN NEUROG3 INS VIP SSTR5 MYC CHEK2 CDKN1B PDX1 MEN1

Column: supp_mcs.a002329_Supplemental_Data_3.xls-Case_1-geneName; supp_mcs.a002329_Supplemental_Data_3.xls-Case_2-geneName; supp_mcs.a002329_Supplemental_Data_3.xls-Case_3-geneName; supp_mcs.a002329_Supplemental_Data_3.xls-Case_4-geneName; supp_mcs.a002329_Supplemental_Data_3.xls-Case_5-geneName
Caption: Supplemental Material
Genes (50): MEN1 MAP2K2 VHL FKBP1A TOP2B MYCN SSTR1 MGMT PIK3CA GCG SST KIT CDKN1B SSTR4 BRCA2 NEUROD1 CHEK2 KDR SSTR5 SYP VIP CSF1R INS SSTR3 TP53 SSTR2 PDGFRB FLT4 PDX1 RET NKX6-1 NEUROG3 FLT3 TOP1 ATRX MTOR DAXX FLT1 PTEN PDGFRA NF1 TSC2 MYC TYMS CHGA MUTYH TOP2A MAP3K10 TSC1 MAP3K12

Column: supp_mcs.a002329_Supplemental_Data_1.xlsx-Case_1-ensid
Caption: Supplemental Material
Genes (17): TRIP12 USP51 TMPRSS13 WT1 MUC4 MTCL1 ARFGEF1 ITCH TBC1D23 DAXX MEN1 MYO15A ABCA3 LMBRD2 APOBR MUC2 SIM2

Column: supp_mcs.a002329_Supplemental_Data_1.xlsx-Case_1-hugo
Caption: Supplemental Material
Genes (18): GRIN2B APOBR TBC1D23 SIM2 TRIP12 TMPRSS13 MUC4 USP51 DAXX ARFGEF1 MUC2 MYO15A ITCH ABCA3 MTCL1 WT1 LMBRD2 MEN1

Column: supp_mcs.a002329_Supplemental_Data_1.xlsx-Case_2-ensid; supp_mcs.a002329_Supplemental_Data_1.xlsx-Case_2-hugo
Caption: Supplemental Material
Genes (31): LRP1 PLK2 MAP2K3 MUC20 ATRX ZNF676 DAXX MYH1 BCORL1 TESK1 MTOR MEN1 RSPO1 ATG5 HAL CEP290 ERBIN CYP4A22 SACK1G IGFN1 SLC26A3 C1QTNF4 FAM89A CDK9 ITIH2 HIC1 FLG CYP4A11 ZNF91 BRCA2 LRIT3

Column: supp_mcs.a002329_Supplemental_Data_1.xlsx-Case_3-ensid
Caption: Supplemental Material
Genes (161): SLC6A2 GGT1 CPB2 UNG AMBP IQGAP1 AKR1E2 SPAG11A SMR3A ZSCAN1 MUC16 ASPH SBNO1 RNF150 NLRP1 ALX3 ZFPM2 MUC5B C9orf85 ADGRL1 CCDC22 ROBO3 MAF1 CUL4A ZNF385A DOP1B ANHX SMG6 BHLHE41 ATF7 CGNL1 MAP3K13 TMEM220 DDX60L ARAP2 VLDLR ITPR2 PLXNA4 PCDHGB3 TSPYL6 STAT2 MEN1 ATP6V1B2 EVPLL TMTC2 SLC39A9 RADIL MEPCE PRX CYP1A1 SELPLG ZNF277 LSM7 SART1 PPP3CA TMEM255A CFAP157 ITIH1 SLC17A5 SETX SEC24B DAXX ACE2 KCNQ3 KRTAP10-2 NSUN5 NIPAL1 MIER3 TLK2 DLEC1 CHD8 RAB3GAP1 LONP1 TACC1 GPR85 GRIA3 VWA1 PNPLA6 PRSS23 ANO2 DIDO1 GLCE TPSD1 DCST2 AP3B2 GPR158 ARMC5 TMPRSS13 HOXD4 CAAP1 CDK5RAP2 PHOSPHO1 LIME1 NXPH2 ADIPOR2 LGI3 NFKBIZ NKX2-4 MEGF10 COL4A2 TNIK DBF4 CP DPP6 ARMCX2 PHF2 GFOD1 LRPPRC PKMYT1 UST LYSMD3 HAPLN3 BORCS6 AKAP13 MESP2 ZFHX4 PTPN22 GTF3C5 ZNF630 EHBP1L1 SP6 LAMA1 ZNF559 PHOX2B TMEM108 KAT5 TNFAIP8 EMP3 EMSY IRGQ DLL4 CD99L2 CARNMT1 IKZF2 POF1B WIPF2 PKM EPHX4 RLIM FKBP9 CEP170 ZFAND1 DBT SRBD1 NFATC4 CD226 HOXA2 PDZRN4 CGB7 KRTDAP FAM184A SIGLEC12 NOTCH1 CAPN13 GTPBP1 ADAMTSL2 AP5Z1 HSF4 FSHB GADL1 RPTOR

Column: supp_mcs.a002329_Supplemental_Data_1.xlsx-Case_3-hugo
Caption: Supplemental Material
Genes (163): UNG ARAP2 TMEM255A NFATC4 CHD8 EHBP1L1 SPAG11A SMR3A DCST2 MEGF10 LGI3 DAXX GRIA3 ALX3 SP6 NXPH2 ASPH GTF3C5 SLC6A2 MUC16 SART1 KRTAP10-2 VWA1 TACC1 SELPLG LONP1 TNIK GPR85 KRTDAP ZFPM2 KAT5 HOXD4 WIPF2 ZFAND1 DBT IRGQ NKX2-4 ZNF277 CUL4A CP TMEM108 PKM MUC5B RAB3GAP1 TLK2 BHLHE41 HOXA2 NLRP1 TMPRSS13 MESP2 RNF150 ADGRL1 PHOX2B MEN1 STAT2 CCDC22 RLIM PHF2 EVPLL ITIH1 SLC17A5 GPR158 SETX AP3B2 LYSMD3 CD226 ADAMTSL2 PTPN22 FKBP9 DDX60L HSF4 DBF4 OR1S1 NSUN5 ANO2 ZNF385A KCNQ3 SIGLEC12 GLCE ARMC5 LAMA1 PRRC2B RADIL PHOSPHO1 AP5Z1 ATF7 AKR1E2 GGT1 LSM7 GTPBP1 CAPN13 CFAP157 AMBP ZNF559 MIER3 ADIPOR2 ZNF630 CD99L2 CGNL1 EMSY POF1B VLDLR CARNMT1 NFKBIZ LIME1 ZFHX4 PKMYT1 HAPLN3 MAP3K13 BORCS6 PRSS23 MEPCE UST CGB7 TMEM220 PCDHGB3 DLL4 MAF1 COL4A2 ACE2 EPHX4 PNPLA6 SLC39A9 TSPYL6 CDK5RAP2 IQGAP1 DOP1B DIDO1 ROBO3 ITPR2 PPP3CA SBNO1 CEP170 IKZF2 NIPAL1 FAM184A SMG6 SRBD1 NOTCH1 FSHB TMTC2 ARMCX2 EMP3 ZSCAN1 ANHX CAAP1 PDZRN4 DLEC1 TNFAIP8 PLXNA4 RPTOR CYP1A1 CPB2 GFOD1 AKAP13 TPSD1 C9orf85 DPP6 GADL1 ATP6V1B2 LRPPRC SEC24B PRX

Column: supp_mcs.a002329_Supplemental_Data_1.xlsx-Case_4-ensid
Caption: Supplemental Material
Genes (39): SEC31B SLAMF1 SEPTIN7 EZR ANK2 MIMS1 NFKB1 LRFN4 DCDC2 YARS1 ATXN3 CASC3 ARHGEF3 PPP2R5B ARHGEF35 ABCA4 TMEM131L SLC30A7 ALPK3 PTPN21 TRPC5 PCNT SELENOM ACR FSCB OR10A4 DSG3 COL5A2 TP53 DNAJC10 ASAP1 THSD4 CPA5 LRPPRC PER3 RIN3 TYK2 TMEM132D MUC16

Column: supp_mcs.a002329_Supplemental_Data_1.xlsx-Case_4-hugo
Caption: Supplemental Material
Genes (38): ARHGEF35 CPA5 PER3 THSD4 ABCA4 EZR SEPTIN7 SLAMF1 TP53 OR10A4 ALPK3 ANK2 PTPN21 SEC31B SLC30A7 MUC16 ATXN3 NFKB1 TRPC5 DSG3 TMEM131L ARHGEF3 DCDC2 CASC3 FSCB ASAP1 RIN3 COL5A2 DNAJC10 LRFN4 TYK2 MIMS1 PCNT LRPPRC TMEM132D ACR PPP2R5B YARS1

Column: supp_mcs.a002329_Supplemental_Data_1.xlsx-Case_5-ensid
Caption: Supplemental Material
Genes (250): OGDH MATCAP2 ATP9B PPP6R2 HTR4 HMGXB3 PLEC LRRC46 SCNN1A SPTY2D1 XKR4 CDHR5 APPL1 KAT6A ZBTB4 LRRIQ3 NIPBL STRADA AHNAK2 HTR1F AMBRA1 HECW2 RAI1 DENND1C QTGAL PLEKHA4 DHX15 MMP20 TRPT1 MEN1 AVL9 JARID2 DAXX SHPK ARMC9 ZNF43 C19orf73 SRRD CAND1 LRRC32 RYR1 CACFD1 CDH10 ASTE1 GTSF1L RPL7 CROCC LRP12 APEX1 ARID1A MAGI1 ARHGEF7 RBMX COCH FRG2B CYP2U1 SPTB NHS PHIP MRC2 TRMT10A ZC3H13 PHLPP2 CARMIL2 HOXA2 ZSCAN16 MUC21 MLH1 ACVR2A NCOA6 PAQR9 OR5H14 NKX3-2 TENM4 NPRL2 HMGCR SLFN13 CD84 MAP3K3 FBXO39 TMEM156 RADX SPATA2 RPL36AL TAF1B CCDC43 CACNG8 SMARCC2 ANPEP STPG1 TFE3 PIEZO2 KLRC4 USP28 PIK3CG ZNF441 L1TD1 SETD2 RANBP3L ALDOA SETDB1 SMCO3 CFAP54 TTLL5 SPAG9 FBXW10 NTN4 OR2F1 SETD4 TMPRSS6 TRIM8 SLC22A12 PP2D1 ARK2C NME6 CCNC DNAH9 TNKS2 UEVLD TRIM51 KSR2 MSL2 ZNF623 DEPDC5 NOXA1 CCS ITGA5 GALK1 ADAMTS17 MARS1 CASZ1 CSMD1 PCDH11Y RERE NEURL4 DLL4 BACH1 GGN PKDREJ CTNNA3 WNK1 BMP4 TDP2 SLC25A10 SIGLEC6 HSP90AA1 DMD RAG1 MYO6 RNF44 GALNT13 CATSPER1 SEC31A DNAAF1 TNF CRB2 FAR2 CUX2 GNAL YWHAE VRK2 SLC39A14 DNAH11 MPP3 TTF2 SOWAHA MLLT1 PSAPL1 TUBA3C TCF15 PHKA1 AEBP1 PDC TNFRSF19 PIF1 TFAP2B POTEM RGS12 CHRNA4 USH1G MAN2A1 TMEM196 SLAIN2 GALNT6 MYH7B AP5S1 ANO4 SLC13A3 SLAMF1 TCFL5 SYNE2 CCDC68 QRFPR SYNE1 DCLRE1C JUP TMEM168 COL24A1 CFAP61 MED13L PCNT SPARCL1 ANKRD52 SDR16C5 HLA-DRB5 ZNF337 MARCHF10 MOCS1 SMO TTC21A DNAH5 ATP8B3 ENC1 CEP295 NRCAM KMT2D CEP63 FAM171A2 RGS19 IL10RA RABGAP1 SHARPIN NRG4 CDK5R1 ITSN2 SETD1B CDH26 MCIDAS POMGNT2 MFHAS1 FBXO38 KCNAB1 TNRC6B CD109 COPZ2 KCNT1 DNAH12 IL17RA ZFYVE28 POLR2B FAM186A TRPV4 FREM2 PPRC1 MSH6 GIMAP2 PLCXD3 VPS13C CFAP69 MAP3K1

Column: supp_mcs.a002329_Supplemental_Data_1.xlsx-Case_5-hugo
Caption: Supplemental Material
Genes (252): C19orf73 MATCAP2 KMT2D CROCC RGS19 L1TD1 TAF1B SLC25A10 CAND1 SEC31A TRIM8 DHX15 SPTB NME6 SLAIN2 HLA-DRB5 SIGLEC6 SPATA2 TCFL5 TCF15 MSH6 RPL7 MYO6 PLEKHA4 NOXA1 PIF1 CTNNA3 GALK1 ZSCAN16 PCDHB16 GALNT6 HOXA2 VPS13C CFAP54 FAR2 TNF NCOA6 CDH10 NRG4 DEPDC5 RAG1 HECW2 QTGAL DCLRE1C TNKS2 NIPBL SLAMF1 NPRL2 SCNN1A XKR4 ITSN2 PPP6R2 PCDH11Y PIEZO2 HMGXB3 ANO4 SETD1B ZNF43 KCNAB1 SPARCL1 ASTE1 MLLT1 GTSF1L PLCXD3 MAP3K3 STRADA PPRC1 TTF2 ACVR2A HTR1F TRMT10A RGS12 LRRC32 RAI1 WNK1 USP28 DENND1C BMP4 QRFPR SHPK KSR2 MARCHF10 MUC21 SHARPIN ANKRD52 PDC CATSPER1 USH1G CCS DAXX COPZ2 MEN1 POMGNT2 MAGI1 SYNE2 TNRC6B CUX2 RPL36AL RYR1 ZBTB4 FBXW10 CACFD1 TDP2 PHIP MED13L AEBP1 IL17RA GGN SLC22A12 MOCS1 FRG2B MPP3 MYH7B AHNAK2 DNAH11 STPG1 HSP90AA1 NHS ANPEP AMBRA1 APEX1 HTR4 RANBP3L LRRC46 TFAP2B MRC2 SETD4 GPR179 TMEM196 SMCO3 CFAP69 SLC13A3 CSMD1 ITGA5 CDH26 CEP295 TNFRSF19 ALDOA COL24A1 NEURL4 TFE3 KCNT1 ARID1A CEP63 BACH1 ADAMTS17 PP2D1 FBXO38 JUP TMPRSS6 KAT6A VRK2 RADX CACNG8 MSL2 PAQR9 ZNF337 SRRD DLL4 SETD2 CCDC43 HMGCR PHKA1 OR2F1 NTN4 AP5S1 CASZ1 NRCAM LRP12 MCIDAS ENC1 ZNF441 RERE RBMX COCH TUBA3C TENM4 FREM2 SDR16C5 RNF44 CD84 CYP2U1 TRIM51 DNAH5 ARHGEF7 TMEM168 KLRC4 POTEG DNAH12 AVL9 SLFN13 PSAPL1 CDK5R1 TTC21A SPAG9 IL10RA FAM186A YWHAE POLR2B DNAH9 ZNF623 PLEC ARK2C CARMIL2 SMARCC2 MLH1 MAN2A1 ARMC9 CDHR5 NKX3-2 TRPV4 DMD GALNT13 ATP8B3 APPL1 PCNT SYNE1 TTLL5 CCDC7 OGDH CRB2 TRPT1 UEVLD MFHAS1 CD109 RABGAP1 CHRNA4 JARID2 PHLPP2 ATP9B SLC39A14 MMP20 CFAP61 LRRIQ3 FBXO39 CCNC SPTY2D1 GNAL MAP3K1 SMO ZC3H13 ZFYVE28 FAM171A2 SOWAHA OR5H14 DNAAF1 CCDC68 SETDB1 PKDREJ PIK3CG GIMAP2 TMEM156
